Paper: PMC10032341
Gene lists read by software from the paper's tables and supplementary files (Rummagene). Names were converted to human gene symbols, whatever the organism studied; row order is not kept.

Column: 18_2023_4730_MOESM4_ESM.xls-ERa_human_interactome_default_n-Matching_Attribute; 18_2023_4730_MOESM4_ESM.xls-ERa_human_interactome_default_n-name; 18_2023_4730_MOESM4_ESM.xls-ERa_human_interactome_default_n-shared_name; 18_2023_4730_MOESM3_ESM.xls-merged_csv-Gene_name
Caption: Supplementary file4 (XLS 159 KB)
Genes (319): HMGB1, AIP, HDAC6, STRN3, NR0B1, SORBS3, SMYD2, RAD21, MGMT, CLOCK, CBX5, TRRAP, FOXO3, APEX1, SMAD4, FOXO4, KLF4, SMARCA4, FLII, MACROD1, CITED1, MAPK1, RPL7, STK11, GNB1, TRIM24, SOD1, AHR, PIK3R1, ILK, CCAR2, BRCA1, PADI2, PNRC2, GTF2H1, GRM1, EHMT2, WT1, ERCC2, KDM4B, CIZ1, CALM1, TDG, GSK3B, XRCC6, UBA3, ABL1, DYNLL1, HDAC4, NCOA5, RXRA, NCOA6, STUB1, PSMC3IP, TAB2, GNGT1, TUBA1A, ASXL3, STRN, FOXE1, HSP90AB1, JUNB, GNAI1, HMGB2, LDB1, SRC, SMYD3, IGF1R, ATAD2, ZNF366, PPARGC1A, GTF2B, OTUB1, XRCC5, PRMT1, RLIM, HOXB8, RBM23, HSP90AA1, NCOA2, NME1, ATF2, KRT18, MMS19, PARP1, TRIM21, CNOT7, PPP5C, MDC1, AHRR, MDM2, RBBP4, SP1, KAT5, KLF7, IKBKE, ARHGDIA, MPG, SFR1, HADHB, XPO1, ELF3, HMGN1, PPARGC1B, RNF40, PAK6, SCAND1, NR1H2, RB1, COPS5, LMO4, PHF20, NCOR2, REST, KMT2D, EZH2, CLTC, CRKL, ZFHX3, YWHAQ, VAV3, TADA3, PER2, ROCK2, CEBPB, CDK2, ACTN4, RELA, ISL1, SIRT1, SP3, RBBP7, NR2C1, AKAP14, TGS1, HNF1A, CHUK, PBXIP1, DUSP22, HSPA5, CARM1, TRIP11, GATA1, LMTK3, ESR1, PRMT2, PSMC5, BCAS2, IQGAP1, RARA, SF3A1, TCF4, DDX5, NSD1, EP400, TBK1, ANP32A, SFN, SAFB2, THRB, TXN, MAPK3, SKP2, CCND1, BLOC1S1, FHL2, ARNT, PLK1, KRT8, GREB1, YWHAH, NOP58, MED1, XBP1, CCN2, SMARCE1, CCNT1, PES1, ESR2, MEN1, CDK11B, DROSHA, DDX54, DDX17, PIAS3, CAMK1, NCOA7, YWHAE, CREBBP, CUEDC2, SMAD1, TRIM25, FOXO1, NDUFAF3, PHB2, NHERF2, HSD17B10, FEN1, RBM39, AKT1, RCOR1, HSPB1, APBB1, MUC1, PRKDC, JUN, EP300, RNF31, NFATC4, HEXIM1, BCAR1, LCOR, TUBB, PCNA, STAT5A, BAG1, WBP2, ESRRB, TXNRD1, NR2F2, UBE3C, PELP1, SMC3, SMAD3, RPTOR, HIF1A, AKAP13, UBE2I, RBFOX2, CCAR1, MEMO1, TP53, YWHAB, NELFB, PTK2, CNOT1, PIAS1, RGS3, CACUL1, CDK7, GGNBP2, MTA1, YWHAZ, SAFB, SMARCA2, ZBTB35, POU4F2, CDKN1A, HDAC1, SUPT6H, PGR, DNTTIP2, NCOR1, POU4F1, UBE3A, PAX2, P4HB, DCTN1, ERBB4, NCOA4, CAV1, ESRRA, PNRC1, KDM6A, SPOP, TCF20, CSNK2A1, TOP2B, KDM1A, NR0B2, APC, YWHAG, TLE3, NCAPH, PAK1, LATS1, SNURF, SMAD2, NCOA3, TAF1B, GTF2I, MAPK12, SHC1, TAF10, NFKB1, SOD2, MTA2, SVIL, ETS1, CDC25B, UIMC1, PRMT6, PRKACA, INO80, ZNF451, NRIP1, ITGB3BP, CEBPA, APOBEC3B, PPP2CA, MTOR, CSNK1D, PTCD1, ING1, NCOA1, MAZ, KAT2B, PITX1, SENP2, PRDM2, PRKCZ, RPS6KA1, RPS6KA3, PIN1, ARID5A, NR2C2, MVP, STAT3, MNAT1

Column: 18_2023_4730_MOESM5_ESM.xlsx-Oncomine-Gene_name
Caption: Supplementary file5 (XLSX 45 KB)
Genes (209): ACADSB, EVL, FSIP1, CPLX1, ABAT, AFF3, DALRD3, TESMIN, TSPAN13, ERBB3, RIMS4, PARP14, DHCR24, DYNLRB2, LRBA, OAS1, EDN1, MYB, B2M, PNPLA4, ROGDI, CYB5R1, PTP4A2, THBS1, FOXA1, FRY, CRIP1, GALNT7, TTC39A, BHLHE40, DNALI1, FAAH, HLA-A, GALNT6, TBC1D9, UGDH, SLC16A6, LONRF2, PIERCE1, SP100, TMBIM6, KIAA0040, DCPH1, BST2, DACH1, PKIB, BCL6B, SLC22A5, TFF3, SYBU, RABEP1, IFI35, MICA, ADCY9, IFI44L, LRIG1, CA12, MRPS30, CDK17, KMT2A, WFS1, ENPP1, SLC2A10, MAPT, BBS1, MX1, NKAIN1, GFRA1, RHOB, SCNN1A, WWP1, CDC50B, MLPH, TRIM8, CAPN8, IFIT1, BCAS4, REEP5, THSD4, IL6ST, PBX1, ZNF552, ISG15, KRT18, CACNA1D, PLXND1, SP110, STC2, CLSTN2, RSAD2, HHAT, DOK7, SLC67A1, SCCPDH, ZSCAN26, KIAA0232, CCNG2, SELENBP1, CARD10, TRIM22, SLC19A2, GREB1, KCTD3, FLT1, KCNK15, AGR2, MREG, GPD1L, COX6C, FBXW4, AR, MACIR, BCL2, FUT8, VAV3, ERBB4, PLAAT4, CRNKL1, IFIT2, ARL3, RIGI, RAB17, IRS1, CCDC170, MX2, RMND1, MZT2B, CERS6, CIRBP, RGS22, SCUBE2, RBKS, SPRED2, SIAH2, SLC44A4, SYT9, AGR3, SERPINA5, PLSCR1, RERG, CCND1, FBP1, ANXA9, GATA3, FAM174B, ADCY1, IFI6, FAM234B, CERS2, KCNE4, NAT1, NRIP1, IFITM1, CYB5A, RNF103, AKR7A3, QDPR, RHOH, SLC39A6, MAGED2, COPZ1, TFF1, GSTM3, SLC7A2, APBB2, GPR160, SSH3, TPRG1, IFI27, NPDC1, IRF9, DNAJC12, SEMA3B, SIDT1, GAMT, RBM47, IRX5, TSPAN1, PGR, ELAPOR1, CMPK2, ADIRF, ZMYND10, SLC7A8, UGCG, TJP3, ECI2, AZGP1, KDM4B, PDZK1, MYO5C, C5AR2, INPP4B, XBP1, SDS, REPS2, MCCC2, HLA-C, LCMT2, OPA1, TPBG, UBE2L6, ELOVL5, DTX3L, MZT2A, P4HTM, PARD6B, SPDEF, PLEKHF2

Column: 18_2023_4730_MOESM5_ESM.xlsx-GOBO-GeneSymbol
Caption: Supplementary file5 (XLSX 45 KB)
Genes (211): RABEP1, TRIM66, ZKSCAN1, FAM234B, SIRT3, CNNM3, COG2, ELOVL2, GLRB, CBX4, ATP6V0A1, RGL2, IQCK, NME3, NBR1, TFAP2A, IFT38, TUBGCP4, ADGRB2, MAGED2, DDR1, HIPK3, CDK17, DACH1, APBB2, EML2, ARHGEF11, DNALI1, AFF1, IDUA, GFRA1, SH3GLB2, ZNF446, LRBA, DCAF8, FAAH, SNRNP70, SMAD3, CBFA2T2, MIA3, TSC2, SLC22A5, KAT6B, ABHD2, SCUBE2, OVOL2, TNS2, YTHDC2, GOLGB1, NME6, GGA2, ELAPOR1, GATA3, ERBB3, PRKAB1, P2RX4, CLASP2, SIAH2, ZMYND10, CACNA2D2, TBC1D9, CLSTN2, NEBL, RORC, VAMP2, DCAF11, FMO5, HPN, BTG2, STC2, CYB561D2, THSD4, ENTPD5, TMPRSS6, CELSR2, SLC27A2, AR, SRSF5, IKBKB, RAB30, IRX5, SRRT, SLC19A2, DCPH1, SYTL2, TBC1D5, MYB, ADCY1, BCAM, KAT2A, MAT2A, CA12, CABYR, GLYR1, SYT13, MCCC2, RNF103, NAPA, DRC3, KIFBP, TCTA, PSD4, RARA, NEK9, KDM4B, FNTB, PRUNE1, TJP3, CLPTM1, GAMT, PIGT, AFF3, BTRC, SLC16A6, ZC3H14, PREPL, AHCYL1, ESR1, BHLHE40, VIPR1, FBP1, CFAP74, CCDC170, ARHGAP35, TRAK1, MAU2, OAZ2, RAD51D, ASH1L, DLG3, LETMD1, SLC39A6, SCAMP1, SLC67A1, TMBIM6, KYAT1, SENP2, RAB17, ADCY6, ARFIP2, IGF1R, NF1, STXBP2, NXPH3, SEMA4F, OCRL, PLXNB1, FZR1, TAOK2, SLC7A8, ANXA9, FOXA1, ERBB4, EFCAB14, PTBP1, RHOB, KIAA0040, UBE3B, SUOX, XBP1, EVL, MYO5C, RGS11, TLE3, FGFR3, ADCY9, CERS6, DNAJC16, LRIG1, SLC29A1, BMPR1B, MAPT, MLPH, FLNB, CST3, MZF1, SLC22A4, NECTIN2, CACNA1D, F7, AP2B1, AKT2, ZNF24, SCAMP4, TOM1L2, NECAB3, RARG, SEMA3F, SALL2, NEK4, CIRBP, KCND3, ABAT, SCNN1A, CALCOCO1, SLC44A4, APH1B, ACADSB, ABHD14A, TGOLN2, MCC, PORCN, P4HTM, REEP1, BLTP1, PATZ1, IL6ST, ROGDI, CYB5R1, DHCR24, MINDY1

Column: 18_2023_4730_MOESM5_ESM.xlsx-GOBO_tam-treated-GeneSymbol
Caption: Supplementary file5 (XLSX 45 KB)
Genes (286): SCAMP1, FDXR, STC1, TMPRSS6, MPDU1, MYB, ACBD4, FPGT, ERI2, RGS11, CLSTN2, AFF3, PRKCD, GLRB, COQ7, BTRC, MAGED2, CST3, DACH1, SPR, SIAH2, IFT140, NME5, NEK4, NPY1R, FLNB, NTHL1, ZNF174, ARL3, PTBP1, CCDC170, C1orf21, CDC50B, ABAT, MRFAP1L1, PBX1, SLC44A4, FLOT1, NME3, ZNF239, CERS6, CYB5R1, TSR2, REEP1, CHRNA4, PPP2R5A, ANKRD26, TTC39A, RARA, ELOVL2, PTPRT, PPIP5K1, DNAJC12, CABYR, NAT1, ECI1, ARHGAP35, CREB3, P2RX4, FAM20B, MYO5C, SEMA3B, BCL2, EPHX2, PEX12, SLC39A6, MIA3, CRELD1, TUBGCP4, SRSF5, KIFBP, ABHD14A, NDUFAF3, PCMTD2, NUCB2, IFT38, TRAPPC6A, AKT2, FGFR3, LRIG1, FGFR2, GATA3, ZNF154, SPAG1, SLC67A1, SCCPDH, FMO5, PREPL, SLC19A2, TLE3, RNF103, ARNT2, KEAP1, AGTR1, CLASP2, TCEAL1, NECTIN2, PIGT, PCM1, NEDD4L, TM9SF1, NEK11, MTHFS, FXYD3, SLC22A5, SPOP, RHOB, NDUFAF1, PRKAB1, KANSL3, ACADSB, FAAH, ANG, SENP2, SERPINA4, TRH, TECR, ZC3H14, CYB561D2, TJP3, GCDH, TOM1L2, DHRS1, MOAP1, STXBP2, RNASE4, OSER1, TBC1D9, MAT2A, IL6ST, TFF1, PCSK6, GASK1B, ITPRID2, NOVA1, ATRNL1, FAM8A1, APBB2, SCUBE2, ACOX2, RABEP1, NECAB3, BTG2, TOGARAM1, SLC61A1, CHRD, SEZ6L, SDC4, RPP14, RAD50, AHCYL1, RTF1, ADCY9, NEK9, IFT88, NEBL, H1-0, LRRN2, RARG, DHPS, IQCK, C2CD5, CPB1, SMAD3, GRK2, YTHDC2, RETREG1, PSD3, DMXL1, AQR, OVOL2, ERBB3, BHLHE40, OCEL1, CIRBP, NXPH3, BMPR1B, TAS2R16, CLPTM1, REPS2, THSD4, GLOD4, CCND1, P4HTM, OAZ2, ZMYND10, GOLGB1, MAPKAPK2, PDHB, TAF1, SPG11, SDR39U1, QDPR, SERPINA3, SYNJ2, GGA2, WNT3, FNTB, NNT, SLC16A6, WWP1, MLPH, PLEKHB1, CD46, BCAM, BCKDK, CPNE3, H2BC21, TMBIM6, GAMT, HPN, KAT6B, MAP2K4, RBBP7, SH3GLB2, EML2, NBR1, DIO1, POGZ, IKBKB, KCND3, CA12, GRIA2, PRUNE1, ZNF516, TBC1D5, GLYR1, ESR1, MAZ, TMEM259, SYTL2, CACNA1D, TSPAN1, CHAD, BLTP1, BBS4, TRIM13, COX6C, FBP1, PSEN2, FOXA1, TRAK1, KCNK15, WDR73, MCCC2, TCTA, UCP1, RAMP1, CELSR2, COG2, SUSD4, PIP5K1A, CACNA2D2, MINDY1, XBP1, IRX5, ANXA9, F7, BECN1, ZNF24, WFDC2, NAPA, KDM4B, SKP1, GFRA1, ABHD2, BCAS1, TMEM41B, TMEM144, SLC7A8, NKAIN1, HEXIM1, HK1, UGCG, GPD1L, SEMA3F, H3-3B, STC2, KDELR1, TSPAN3, NHERF4, HPCAL4, DNALI1, IGF1R, IGFBP2, BCL2L1
